Source: Rummagene, which extracts columns of genes from supplementary tables. Genes are given as human symbols even where the study used another organism, and not in the table's order.

Genes (486): ABCA3, ABHD16B, ACACB, ACAP1, ACER1, ACOT7, ACSL1, ACTR8, ADCY6, ADGRF4, AFF1, AFG3L2, AIFM2, AK2, AKR1D1, ALDH18A1, ALDH3B1, ALDOC, ALG6, AMH, ANGPTL4, ANKRD10, ANXA2, AOC2, AP1G2, API5, APOA1, APOC4, APPL1, APRT, APTX, ARC, ARHGAP15, ARHGAP27, ARHGEF19, ARHGEF25, ARHGEF28, ARPP21, ARSA, ASCL2, ASGR1, ATMIN, ATP2B4, ATP2C1, ATP5MC2, ATP5MJ, ATP6V1F, AZGP1, B4GALT1, BAHD1, BCL2L12, BLOC1S5, CACNB2, CAND2, CANX, CAPS, CASKIN2, CCAR1, CCDC127, CCL2, CCL28, CCL3, CCNB1, CCNG1, CCRL2, CCS, CD101, CD177, CD244, CD48, CD59, CD7, CD81, CD8A, CDC42BPA, CDC42BPG, CDC42EP4, CDH16, CDK5RAP3, CDKN2AIP, CEACAM19, CEBPE, CEL, CELA2A, CFB, CHCHD4, CHD2, CHN2, CHRNA9, CHTOP, CIDEA, CIMAP1C, CIMIP2B, CLDN4, CLDN7, CLEC4A, CLPP, CNN3, CNR2, COX14, CPQ, CPSF6, CRTC2, CRYBG2, CSNK1G2, CSRP1, CSTF3, CTNNAL1, CTPS1, CTSB, CTSZ, CTTNBP2NL, CYP11A1, CYP17A1, CYP46A1, CYTIP, DCAF8, DDR1, DGKZ, DHFR, DNAJB13, DNAJC27, DNAJC5, DNAJC5B, DNASE1L2, DOCK6, DOK2, DOK3, DPEP1, DUSP23, DYNLRB1, EAF2, ECE1, ECM2, EEF1G, EEF2K, EFNA2, EFNA4, EGLN2, EHF, ELF3, ELF5, ELK4, ELMO2, EMC6, EMILIN1, ENDOU, ENO4, ENTPD1, ENTPD2, EPHX1, EVI2B, EVPL, EXOC6, F2, FAM167B, FAM174B, FAM229A, FANCE, FBXO38, FEZ2, FGFR1, FGGY, FKBPL, FMO4, FRMD4B, FRMD8, FSCN2, FURIN, FYB1, GAL3ST1, GAS2L2, GDF5, GFER, GGT6, GJB5, GLIPR1, GLT8D2, GLYAT, GMFG, GNG3, GNLY, GOLM1, GP2, GPAT4, GPD1, GPR137B, GPR4, GPRC5A, GRIFIN, GSAP, GSDMD, GSS, GSTM3, GTF2B, GZMK, HELB, HEPACAM, HERPUD1, HIC2, HMGB1, HMGXB4, HOXA2, HOXA5, HOXA9, HP, HPX, HSPB2, HTR2B, HTR3A, HTRA4, ID2, IDH3A, IFITM3, IGFLR1, IKBKE, IL10, IL34, ING4, INPP5D, IQSEC1, IRAG1, IRX4, ITGAM, ITGB7, ITIH4, JAML, JUND, KBTBD8, KCTD11, KCTD6, KLHDC3, KLHL10, KLHL21, KLHL29, KRT23, KRT5, L3MBTL2, LAMB3, LAMP3, LARGE2, LBP, LBR, LIPE, LITAF, LLGL2, LOXL4, LTBP3, LY9, LYL1, LYN, MAMSTR, MAN2A2, MAPKAPK5, MARCHF10, MARCKSL1, MATK, MATN1, MATN2, MBTD1, MDH2, METTL26, MICALL2, MIER3, MIGA2, MMP15, MOB3C, MPZL2, MRO, MRPL1, MRPL14, MRPL28, MRPL4, MRPL41, MSTN, MTG1, MTMR11, MUC15, MX2, MXRA8, NAGK, NAPEPLD, NCAPH2, NDUFS5, NFS1, NHSL1, NKAPL, NOD2, NOSIP, NOSTRIN, NPEPL1, NPFF, NR1D1, NR4A1, NT5C1B, NTN1, NTRK3, NUDT7, NUP50, P2RY13, P2RY2, PDE7B, PDXP, PGM1, PHC3, PHKG1, PHYHD1, PICK1, PIGR, PINK1, PKP3, PLA2G12A, PLIN2, PLVAP, PMS1, PNPLA2, POLB, POU2F1, PPIF, PPIP5K2, PPP1R15A, PPP1R1B, PPP1R21, PPP1R3B, PRDX2, PRKCQ, PRR15L, PRSS8, PSMA7, PSMB9, PSMD9, PTGDS, PTGES3, PTPA, RAB11FIP2, RAB31, RAB7A, RAPGEF2, RASA1, RASGEF1A, RBL1, RDH13, RDH5, RET, RETREG1, RFTN2, RGS18, RHOA, RNASE2, RNF186, RNF20, RNF43, RP1, RPL7A, RPS15A, RPS6KA5, RPS6KB1, RTP2, S100A11, S100A14, S100A2, SAMM50, SBNO2, SCARB2, SCGB1A1, SCRG1, SEPTIN1, SEPTIN4, SERPINA1, SERPINE1, SETD5, SFMBT1, SFN, SH3GLB2, SIRT6, SLC16A1, SLC17A8, SLC1A4, SLC20A2, SLC25A29, SLC25A36, SLC28A1, SLC34A2, SLC35C1, SLC36A4, SLC38A3, SLC40A1, SLC44A4, SLC52A3, SLC5A1, SLC66A2, SLC8A1, SLF2, SMARCA5, SMDT1, SMIM1, SNAI3, SNCG, SNX21, SOD1, SOX10, SPINT1, SPINT3, SPN, SPR, SPSB1, SPTAN1, SREBF1, SRRT, STK40, STX5, SULT1C4, SUPT3H, SYNGR3, TBC1D2, TBC1D8, TBL2, TCF12, TCIM, TCN2, TEKT2, TEX12, TEX2, TFAP2A, TFEB, TFPI2, TGIF2, TGM1, THAP3, THOC6, TIFA, TIMELESS, TIMM10B, TIMP4, TINF2, TIPE2, TMEM125, TMEM132A, TMEM135, TMEM240, TMEM263, TMEM63B, TMEM68, TNC, TNFAIP2, TNFRSF1A, TOM1L1, TPGS2, TPP1, TPST2, TPX2, TRAF7, TRMT61A, TRPM3, TRPV4, TSC22D4, TSEN2, TSPAN1, TSPO, TUBA3E, TUBG2, TXNDC5, TYROBP, UACA, UBE2L3, UBXN2B, UNC93B1, URAD, UXS1, VAMP5, VMA22, VSIG8, VSNL1, VXN, WDR82, WFDC2, WIPF1, WSB2, XRN2, YPEL3, YWHAB, ZC3HAV1L, ZMIZ2, ZNF428, ZNF608, ZNF629
Column: 40104_2024_996_MOESM2_ESM.xlsx-TableS2A_dMHB-Unnamed_12

Genes (16): CACNB2, CD101, CD177, CD48, CNR2, EVI2B, GGT6, GMFG, HTR2B, LAMP3, LBP, RDH5, SLC28A1, TIPE2, UACA, WSB2
Column: 40104_2024_996_MOESM2_ESM.xlsx-TableS2A_dMHB-Unnamed_14

Genes (77): ABO, AOAH, AREL1, ARFIP2, ARHGAP25, B4GALT3, BSCL2, BTK, C1QTNF7, C1S, CACNB2, CCDC197, CD101, CD177, CD300A, CD37, CD48, CDC42EP3, CEACAM19, CELF1, CLEC4A, CNR2, CSF2RB, CXCL17, CYB561, ELF5, ERLIN2, EVI2B, FAM20B, FAM78A, FGF1, FRMD4B, GALE, GGT6, GMFG, GPM6A, GPR4, GRB10, HEPACAM, IL7R, IQCB1, KRT8, LAMP3, LBP, LNX1, LPXN, LRRC8A, LRSAM1, LTB4R, NOSTRIN, OAT, ORMDL1, P2RY14, PLIN3, PRSS8, PTPRR, RDH5, RNF41, RNPS1, RUNX1, SCNN1A, SLC28A1, SLC28A3, SMPDL3B, STXBP6, SULT1A1, TCIRG1, TGIF1, TIPE2, TJAP1, TMEM230, TMEM265, UACA, UPK2, VDR, WIPF1, WSB2
Column: 40104_2024_996_MOESM2_ESM.xlsx-TableS2A_dMHB-Unnamed_15

Genes (191): ACTG1, ADCY7, AKIRIN2, ALG14, AMMECR1L, ANAPC7, ANKRD40CL, ARC, ARFGAP1, ARHGAP1, ARHGAP45, ARRDC4, ASB8, ATG13, ATL3, ATP6V0A4, BHLHE40, BPIFC, BRAP, C2, CAMSAP3, CAPS, CCDC117, CDC42BPG, CENPA, CFAP161, CHTF8, CIRBP, CLDN4, CLN3, CNKSR3, CPB2, CSF3, CTNS, DARS2, DCP1A, DIO2, DLL4, DNAJC16, DOK4, DPM2, DTX3, DYNLRB1, DYRK1A, EFNA5, EFS, EHMT2, EIF2B2, EIF3J, EIF4G2, ELAVL1, ENO2, ERBB2, ERLIN2, EXOC4, FANCI, FBN2, FCGR2B, FITM2, FNBP1, FRMD4A, FRMD8, FZD1, FZD7, GALC, GALNS, GALNT16, GATA2, GIGYF2, GLRX, GLRX5, GPAM, GRIA2, HES2, HMG20A, HNRNPL, IGF2BP3, IL4R, INA, INPP4A, ITGB3, IVD, KAT8, KCNB1, KCNE4, KCTD10, KDM5A, KDM6A, LAPTM4B, LPAR5, LRATD2, MAN2A1, MAP4K3, MAPRE2, MARCHF8, MBOAT1, MCAT, MFSD2A, MGME1, MIEF2, MRPL14, MSRB1, MTFR1L, MYMK, NAGLU, NECAP2, NFIA, NFKBIL1, NHSL1, NIPSNAP2, NOD2, OXNAD1, PALM2AKAP2, PARP11, PCK1, PCTP, PDE4B, PDGFA, PDK4, PGM2, PHF21A, PIK3CG, PITPNM2, PLAU, PLCB3, PNMA8A, PPARGC1A, PPIL4, PRDX1, PRKCB, PRSS8, RAB3IL1, RAD52, RCC1, RFC5, RHOV, RNASE13, RPS19BP1, RXRA, S100A1, SAMHD1, SCAMP4, SCPEP1, SEC31A, SEL1L, SELENOK, SELP, SEMA4D, SEMA4G, SERTAD1, SETMAR, SH3BGRL3, SLC17A5, SLC20A2, SLC35C1, SLC35F6, SPINT1, SPINT3, SPN, SSU72, STAMBP, STXBP1, TADA2A, TAGLN2, TBC1D10B, TBC1D20, TECTB, TERF1, TEX14, TGFBR1, TGIF2, TIMP2, TINF2, TIPE1, TMEM109, TMEM120B, TMEM140, TNFRSF12A, TOB2, TRAF4, TRIM56, TRIP6, TRPV3, TSPAN14, TUBA4A, UBAP1, UTP6, WASF2, ZFP36L1, ZFTRAF1, ZMIZ2
Column: 40104_2024_996_MOESM2_ESM.xlsx-TableS2A_dMHB-Unnamed_16

Genes (484): AAGAB, ABCA7, ABHD14B, ACTG2, ADAM15, ADAMTS15, ADAP2, ADGRF5, ADSS1, AGAP2, AGO1, AGT, ALDH16A1, ALKBH3, ALOX15B, ALS2CL, ALX3, AMPD1, AMT, ANAPC5, ANKRD9, APBA1, APOH, ARFGAP1, ARFIP1, ARHGAP15, ARHGAP35, ARL4D, ARPC5L, ARRDC2, ART1, ASB13, ATF6B, ATL2, ATL3, ATP6V0C, ATP6V0D2, AUNIP, BACE2, BAD, BAZ1B, BCAS1, BCO1, BLOC1S1, BPIFB1, BPIFB3, BSDC1, C5AR1, CA5A, CALR3, CAMSAP3, CBLN3, CCN2, CCS, CD34, CD7, CDC42BPG, CDC42EP3, CEBPB, CENPN, CEP131, CEP295NL, CERS2, CFAP184, CFD, CHIC2, CHMP3, CHRDL2, CHST12, CHTF8, CITED4, CLDN3, CLDN4, CLIC5, CNGB1, CNST, CORO1A, CP, CPB2, CREB1, CSE1L, CSNK1G2, CSRNP1, CTNNBIP1, CTSD, CTXN3, CWC27, CXCR4, CXCR5, CYSRT1, CYTH2, DAPK3, DBP, DCXR, DDIT4, DDIT4L, DDX41, DEPTOR, DLL3, DPM2, DRG1, DUOX1, DUSP1, DVL1, E4F1, EBPL, ECHDC3, ECM1, EDNRB, EEF1E1, EIF2B2, EIF3K, ELAC2, ELMO2, ELOB, ELP2, EPB41L5, ESYT1, FABP9, FAM78A, FANCI, FASN, FBN2, FBXO16, FBXO32, FBXO34, FOXRED1, FZD7, GAL3ST4, GARNL3, GBA1, GBE1, GDF7, GDNF, GDPD3, GFER, GJB3, GLRX5, GMEB1, GMPS, GNG11, GOLGA4, GPD1, GPI, GRK5, GSTT1, GTF2IRD1, HCFC1R1, HMBOX1, HNRNPL, HNRNPUL2, HPDL, HS3ST1, HSBP1, HSPB1, HSPB2, IL10, IL31RA, ILRUN, IMPA2, INSRR, IQCK, IRF2, IRF6, ISY1, ITPRIP, JUN, KAT8, KCNAB1, KCNU1, KCTD6, KLF10, KLHL22, KRT15, KRT19, KRT7, LALBA, LAMB2, LAMTOR2, LAMTOR4, LANCL2, LARGE2, LDAH, LGALS3BP, LHFPL2, LIMD1, LIMD2, LITAF, LMF2, LONP2, LPGAT1, LRRC1, LRRC24, LRRC4, LSM7, LZTS2, MAP3K14, MAP3K8, MAPKAPK3, MARCKSL1, MARVELD3, MCRIP2, MEA1, MEN1, MESD, METRNL, MIEF2, MIEN1, MIP, MMACHC, MMP12, MND1, MOBP, MORN3, MPI, MPZL3, MRPL14, MRPL43, MRPS22, MT2A, MTCH1, MTHFR, MUSTN1, MXD3, MYO1A, MYOM2, MZB1, NAPA, NAPRT, NAT14, NBEAL1, NCOA1, NDUFA9, NDUFS2, NDUFS8, NECTIN4, NENF, NFATC1, NFIA, NFKBIL1, NGEF, NICN1, NODAL, NOS3, NPLOC4, NR3C2, NTNG2, NUDT21, NUDT3, NUMA1, NUMBL, NUP214, NXN, OCIAD1, ORAI1, OSBP, P2RY12, P4HTM, PADI1, PAOX, PAPOLB, PARP6, PCBP1, PEDS1, PES1, PFDN1, PFKFB4, PGAM5, PHF13, PHLDA1, PI3, PIGL, PIGP, PIP5K1C, PISD, PITPNM2, PLAAT3, PLEKHD1, PLEKHO1, PLPP7, PMVK, PNP, PNPLA2, PNPO, POLR1A, POLR2C, PPARG, PPARGC1A, PPOX, PPP1R35, PPP1R8, PPP6R3, PRKCA, PRKRIP1, PRMT2, PRRT1, PRSS8, PSMA7, PSMB6, PSRC1, PTGES, PWWP3A, PYROXD2, QRFP, RAB28, RAB35, RAB3IL1, RABGGTA, RAD54L, RAD9A, RANBP3, RARG, RASIP1, RASSF7, RBM20, RBM23, RBPMS, RDH13, RETN, RHBDD2, RHOF, RHOV, RND2, RNF175, RNF185, RNF186, RNF8, RNPEP, RNPS1, RPA2, RPL32, RPL36, RRAD, RTN3, RUNX3, RXFP2, S100A14, S1PR5, SAMHD1, SARDH, SATB1, SBSN, SCAMP5, SCG3, SCIN, SCN1B, SCN5A, SCRN2, SCRT1, SDC1, SDHA, SDHB, SELENOP, SELENOT, SEMA4D, SERPINE1, SERPINE3, SETD1A, SETDB1, SH3BP4, SH3BP5L, SIAH2, SIAH3, SIRT2, SLC12A4, SLC13A4, SLC20A2, SLC22A4, SLC24A4, SLC25A1, SLC25A29, SLC35B4, SLC35D2, SLC43A3, SLC44A2, SLC7A7, SLC9A5, SLC9D1, SMAD7, SMARCA2, SMIM5, SNX1, SNX19, SNX25, SOCS2, SPATA6L, SPINT3, SPN, SPNS1, SPNS2, SRGAP2, SRSF6, SSR2, ST6GALNAC2, STARD3NL, STAU2, STMP1, SULT1A1, SUSD2, SV2C, TAF10, TAF1A, TAF1B, TAMM41, TAP2, TAX1BP3, TBC1D14, TCIRG1, TENT5B, TERF1, TFCP2, TFR2, TGIF2, TGM2, THOC5, TICAM1, TIMM10, TKT, TLR2, TMEM140, TMEM248, TMEM278, TMEM86A, TNFAIP1, TNFRSF12A, TOB2, TOMM20, TPK1, TPP1, TPPP2, TRAPPC2L, TRIB1, TRIM11, TRMT13, TSC22D1, TSEN54, TSPAN14, TTLL1, TUBB3, TUBG2, TUFT1, TXN, TXN2, UBASH3A, UBQLN4, UBXN11, ULK1, UNC119B, UQCRC1, USB1, USF1, USH1C, USP18, USP39, UXS1, VAMP8, VANGL1, VCPKMT, VDR, VEZF1, VMP1, VPS16, VPS37A, VPS50, WBP1, WDR74, WDTC1, XAB2, XBP1, XPO4, YBX2, YWHAH, ZBTB16, ZBTB37, ZKSCAN1, ZMIZ2, ZNF266, ZNF362, ZNF384, ZNF408, ZNF414, ZNF524, ZNF821, ZNHIT3
Column: 40104_2024_996_MOESM2_ESM.xlsx-TableS2A_dMHB-Unnamed_17

Genes (81): ABO, AOAH, AP1S1, ARC, ARHGAP25, C1QTNF7, CACNB2, CAPS, CCL26, CD101, CD177, CD300A, CD37, CD48, CEACAM19, CLDN4, CLDN8, CPA3, CRYAB, CXCL17, CYB561, DENND1C, DOCK10, EMCN, EXOC8, EYA2, FAM78A, FBXW7, FZD1, FZD7, GGT6, GMFG, GPM6A, GPR37, GPR39, GPR4, HCAR1, HEPACAM, HTR2B, IL7R, KRT8, LAMP3, LAT, LBP, LMF2, LPAR6, LPXN, MFNG, MYOF, NCF2, NFE2L1, NOSTRIN, NUPR1, PAEP, PGK2, PLA2G4F, PLPP6, PPP1R18, PRSS8, RAB13, RGR, RNF43, SCGB2A2, SEC16B, SLC15A2, SLC28A3, SMPDL3B, STAP1, SULT1A1, TBC1D1, TDRD6, TMEM177, TNFSF15, TPRN, TRIM56, UACA, UGT1A1, USP27X, VILL, WSB2, ZP4
Column: 40104_2024_996_MOESM2_ESM.xlsx-TableS2A_dMHB-Unnamed_18

Genes (1747): ABCC1, ABHD12, ABHD17A, ABHD17B, ABHD17C, ABHD2, ABHD6, ABI1, ABL1, ABO, ABTB3, ACAA2, ACACA, ACAD9, ACADSB, ACAN, ACAP1, ACBD3, ACER3, ACO1, ACO2, ACOT11, ACOT7, ACOX2, ACSBG1, ACSF2, ACSL1, ACSL3, ACSL5, ACSL6, ACSS1, ACTN1, ACTN4, ADARB2, ADCY3, ADCY5, ADCY6, ADCY7, ADCY9, ADD1, ADD3, ADGRE5, ADI1, ADNP, ADNP2, ADORA2B, ADPGK, ADRA1A, ADRA1B, ADSL, AEBP2, AFAP1, AFAP1L2, AFF1, AGAP2, AGFG2, AGO2, AGPAT2, AGPAT4, AGPS, AGR2, AGT, AGTRAP, AHCYL2, AHR, AIFM2, AK3, AKAP6, AKIRIN1, ALDH2, ALOX5AP, ALPL, AMBP, AMBRA1, ANAPC4, ANGPT4, ANKH, ANKMY2, ANKRD10, ANKRD13A, ANKRD28, ANKRD33B, ANO3, ANP32A, ANXA11, ANXA2, ANXA4, AP1AR, AP1B1, AP1G1, AP1S3, AP2A1, AP2A2, AP3D1, AP3M1, APBB1IP, APBB2, APC, APMAP, APOL3, APP, APTX, AQP9, AREL1, ARF1, ARF3, ARFGAP3, ARFGEF1, ARFGEF2, ARFIP1, ARHGAP10, ARHGAP18, ARHGAP25, ARHGAP26, ARHGAP30, ARHGAP31, ARHGAP45, ARHGEF10L, ARHGEF17, ARHGEF26, ARHGEF28, ARHGEF37, ARHGEF7, ARL15, ARMC10, ARMC6, ARRB1, ARRDC1, ASAH1, ASAP1, ASAP3, ASB5, ASH1L, ASIC2, ATG13, ATG2B, ATG7, ATP1A1, ATP2A3, ATP2B1, ATP2B4, ATP5MK, ATP6V0D1, ATP6V1A, ATP8A1, ATP8B1, ATP9B, ATRN, ATXN10, AVIL, B3GALNT2, B3GNT2, B4GALNT3, B4GALT1, B4GALT3, BAALC, BACE2, BAG2, BAG3, BAG4, BAIAP2, BANP, BARX2, BASP1, BATF, BAZ1B, BAZ2A, BCAR3, BCAS4, BCKDHA, BCL2, BCL2L15, BCO2, BDKRB2, BFAR, BFSP2, BIN1, BIN2, BIN3, BLK, BLNK, BLTP3B, BMP2K, BMP3, BMP5, BRINP1, BRMS1, BSCL2, BSG, BSPRY, BTD, BTRC, BZW2, C1GALT1, C1QTNF7, C2CD2, C5AR1, C9, CAB39, CACNB2, CACNG1, CADM1, CADPS2, CALD1, CALM3, CALN1, CAMKK1, CAP1, CAP2, CAPG, CAPRIN1, CAPSL, CAPZB, CARD11, CASP6, CBLC, CBX5, CCDC12, CCDC149, CCDC167, CCDC174, CCDC197, CCDC50, CCDC71, CCDC88B, CCL26, CCL28, CCN5, CCT7, CD247, CD34, CD37, CD38, CD44, CD48, CD59, CD79A, CD82, CD86, CD9, CD99, CDC37, CDC42BPG, CDC42EP1, CDC42EP2, CDC42SE1, CDCA7, CDH13, CDIP1, CDK2AP1, CDK5RAP2, CDK6, CDRT4, CDX1, CDYL, CDYL2, CEBPG, CELF1, CELF2, CELSR2, CEP57L1, CERS3, CERS5, CERS6, CFAP410, CFAP45, CHCHD4, CHD6, CHD9, CHID1, CHL1, CHMP4B, CHPT1, CHRM3, CHST11, CHST3, CHSY1, CIBAR2, CILK1, CIPC, CLASP1, CLCN3, CLEC4A, CLIC5, CLINT1, CLIP2, CLK3, CLMP, CLRN3, CLSTN2, CLU, CLXN, CLYBL, CMC1, CMKLR2, CMSS1, CMTM6, CMTM7, CMTM8, CNBP, CNDP1, CNN3, CNNM2, CNNM4, CNOT1, CNPY2, CNTNAP4, COIL, COL26A1, COL4A1, COLGALT2, COMT, COQ8A, CORO1A, CORO1C, CPEB3, CPNE3, CPPED1, CPQ, CPT1A, CPT2, CPXM2, CRABP2, CRAT, CRB3, CREB3L1, CREB3L2, CREBBP, CREG1, CREM, CRIM1, CRISPLD2, CRLF3, CRTAC1, CRTC1, CRY2, CRYAB, CSF2RB, CSNK1G2, CSPG4, CSRP1, CSRP2, CSRP3, CSTB, CTBP2, CTDSPL, CTNNB1, CTNND1, CTPS1, CTTNBP2NL, CUEDC1, CUX2, CX3CR1, CXADR, CYB5A, CYB5R3, CYP27A1, CYRIA, CYRIB, CYSTM1, CYTH4, DAAM1, DAB2IP, DAG1, DAPK3, DAZAP1, DBN1, DCAKD, DCTN1, DCUN1D3, DDO, DDR1, DDX55, DEF6, DENND1C, DENND5B, DEXI, DGAT2, DGKD, DGKZ, DHCR7, DHRS12, DHTKD1, DHX32, DHX35, DIAPH2, DIO2, DIP2B, DIP2C, DISP1, DLC1, DLG4, DLG5, DNAAF10, DNAJA3, DNAJB6, DNAJC11, DNAJC12, DNAJC25, DNAJC5, DNAJC7, DNM2, DNMT1, DNMT3A, DOCK10, DOCK11, DOCK8, DOCK9, DOK3, DOK4, DOK5, DPCD, DPP6, DPYSL3, DPYSL5, DRAXIN, DSG2, DSP, DSTN, DSTYK, DTX2, DUSP19, DYNC1I1, DYRK1A, E2F3, E2F6, ECHDC1, ECHDC2, ECT2L, EDN1, EEF1D, EEF2K, EEFSEC, EEIG1, EFHB, EFHD1, EFNA1, EFNA5, EGLN1, EGR1, EHD3, EHF, EIF4E3, EIF4EBP1, EIF4EBP2, ELAVL1, ELF1, ELF5, ELK3, ELL, ELL2, ELMO1, ELN, ELOVL5, EMCN, EML5, EMP2, ENC1, ENPP1, ENTHD1, ENTPD1, ENTPD4, EPAS1, EPC1, EPDR1, EPHB1, EPHB3, EPHX1, EPN2, EPN3, ERBB2, ERBB3, ERC1, ERCC6, ERG, ERGIC1, ERICH5, ERO1A, ERO1B, ERRFI1, ESR2, ETFB, ETS1, ETS2, ETV6, EVA1C, EVI2A, EVI2B, EVL, EXOC6B, EXT1, EXT2, EYA2, EZR, F2RL1, F2RL2, FA2H, FAF2, FAM107B, FAM110A, FAM110B, FAM111B, FAM117A, FAM120B, FAM167A, FAM20B, FAM221A, FAM78A, FANK1, FARP1, FAT3, FBP2, FBXL2, FBXL20, FBXL4, FBXO25, FBXO32, FBXO34, FBXO36, FCER1G, FCGR2B, FEM1B, FER, FFAR3, FGF1, FGF14, FGF2, FGFR1, FHL2, FHOD3, FIG4, FILIP1, FKBP3, FLI1, FLNB, FMNL2, FMNL3, FMO2, FMO4, FMOD, FNBP1, FNDC3B, FOLR1, FOSL2, FOXJ1, FOXJ2, FOXN3, FOXO3, FOXP1, FOXP4, FREM1, FRMD4A, FRMD5, FRMD6, FSHR, FTO, FUCA2, FXR1, FXYD6, GAB1, GAB3, GABPB1, GADL1, GAL3ST1, GAL3ST3, GALC, GALNT14, GALNT16, GALNT17, GALNT18, GALNT2, GAN, GAPDHS, GAPT, GAPVD1, GAS7, GATA3, GBF1, GCK, GCLC, GDA, GDE1, GDNF, GDPD5, GET4, GGT5, GGT6, GGTA1, GHR, GIN1, GINM1, GIPC2, GIT2, GJA5, GLB1, GLI2, GLRX, GLRX5, GLTP, GLYAT, GMDS, GNA12, GNA14, GNA15, GNAQ, GNAS, GNB1, GNB5, GNG10, GNG12, GNG7, GNPTAB, GNS, GOLGA4, GOLGA7B, GOLIM4, GOLM2, GOLPH3, GOLPH3L, GOPC, GORASP1, GOT1, GOT2, GPAT4, GPC6, GPD1, GPD2, GPM6A, GPR137B, GPR39, GPR65, GPR87, GPRC5B, GPT2, GRAMD1B, GRAMD2B, GRAP2, GRB10, GRB2, GRB7, GRIK1, GRIK3, GRIK4, GRK5, GSDMD, GSG1L, GSK3B, GSTA1, GTF2A1, GTF2B, GTF2I, GTF2IRD2, GUCD1, GUCY1A1, HCK, HCLS1, HDAC1, HEBP1, HERPUD1, HHEX, HIP1, HIPK3, HK1, HMCN1, HMGCS1, HMOX2, HNF4A, HOOK1, HOOK3, HOXA10, HOXA3, HPCAL1, HPCAL4, HPN, HPS5, HRH1, HS3ST1, HS3ST2, HS3ST3A1, HS3ST5, HS6ST1, HS6ST3, HSD11B2, HSD17B12, HSD17B2, HSDL1, HSDL2, HSP90AB1, HTR2B, IDH2, IFT88, IFTAP, IGF2R, IGFBP2, IGFBP7, IGSF3, IGSF5, IL17RD, IL1RAP, IL20RA, IL22RA1, IL2RA, IL34, IL4R, IL6R, ILDR1, IMPA2, ING5, INKA2, INPP5D, INSC, IP6K1, IP6K2, IPO7, IQSEC1, IRAK1BP1, IRF2, IRF6, ISY1, ITGA2, ITGA2B, ITGA3, ITGA6, ITGAL, ITGB1, ITGB2, ITGB3, ITGB4, ITPKC, ITPR2, ITPRIP, JAM3, JAZF1, JDP2, KALRN, KATNBL1, KCMF1, KCNAB1, KCNB1, KCND3, KCNH1, KCNIP1, KCNIP3, KCNJ12, KCNK5, KCNMA1, KCTD1, KCTD20, KCTD5, KCTD8, KDELR2, KDM3A, KIF18B, KIF1C, KIF21A, KIF3B, KIF5C, KIRREL3, KLC1, KLC3, KLF7, KLF9, KLHL21, KLHL42, KLK6, KMT5B, KPNA3, KRT19, KRT7, KRT8, KRT83, KSR2, LAMC1, LAPTM4B, LAPTM5, LARGE1, LASP1, LAT, LBH, LBP, LCK, LCP1, LCP2, LDB2, LDLRAD3, LETM1, LGALS3, LGR4, LIMA1, LIMD1, LIMK2, LIMS1, LIPC, LITAF, LIX1, LLGL2, LMCD1, LMNA, LNX1, LONP2, LOXL2, LOXL4, LPAR3, LPAR5, LPCAT1, LPCAT3, LPIN3, LPO, LPXN, LRG1, LRIG2, LRRC3B, LRRC42, LRRC8A, LRRC8D, LRRFIP1, LRRFIP2, LSAMP, LSM10, LSM6, LSP1, LTF, LURAP1L, LUZP1, LY86, LYN, LYRM4, LYVE1, LZTS2, MAGI3, MAK, MAL, MAL2, MALL, MAML2, MAN2A1, MAP2K1, MAP2K6, MAP3K1, MAP3K13, MAP3K5, MAP4K3, MAP7, MAPK1, MAPK14, MAPRE2, MAPRE3, MAPT, MARCHF1, MARCHF3, MARK2, MARVELD3, MATN1, MATN2, MB21D2, MBNL1, MBNL2, MBP, MCC, MCMBP, MCTP1, MCU, MCUB, ME2, MECR, MED12L, MED13L, MEF2D, MEGF10, MERTK, MET, METAP1D, METRNL, METTL9, MFNG, MFSD1, MGAT1, MICAL1, MICU1, MIF4GD, MIGA2, MINDY2, MINK1, MITD1, MKLN1, MKNK1, MKRN2, MLEC, MLXIPL, MMD, MMD2, MMP14, MMP15, MOB3A, MOB3B, MOCS1, MPC1, MPP7, MPZL1, MPZL2, MRC2, MREG, MROH1, MRPS18A, MRTFB, MS4A1, MSH3, MSRA, MTARC2, MTCH1, MTHFD2, MTHFD2L, MTMR1, MTMR2, MTMR3, MTR, MTSS1, MUC15, MX2, MXI1, MYH9, MYO10, MYO1B, MYO1C, MYO1D, MYO1F, MYO9B, MYOF, N4BP1, N4BP2L1, NAA60, NACC2, NALF1, NAP1L1, NAV3, NCAM1, NCF1, NCK1, NCK2, NCKAP1L, NCMAP, NCOA4, NDFIP2, NDRG1, NDRG3, NECTIN1, NECTIN4, NEDD9, NEIL2, NEK6, NEK8, NET1, NEURL1, NFATC3, NFE2L2, NFE2L3, NFIA, NFIB, NGLY1, NHERF1, NHLRC2, NHS, NHSL1, NIBAN1, NID1, NINJ1, NINJ2, NIPAL3, NIPBL, NKG7, NME4, NMNAT2, NMT1, NOCT, NOS1AP, NOSIP, NOSTRIN, NPC1, NPDC1, NPEPPS, NPLOC4, NPY1R, NRDE2, NRG1, NRROS, NSL1, NT5C1A, NT5DC1, NTF3, NTM, NTMT1, NTN1, NTRK2, NTSR1, NUAK1, NUDC, NUDT19, NUP210, NXN, NXPH2, OAT, OAZ2, OBSL1, OGDH, OLFM2, OPA3, OPRD1, ORAI1, OSBP, OSBPL11, OSBPL2, OSBPL3, OSCP1, OTUD4, OTUD7B, OVOL1, OXSM, OXSR1, P2RX1, P2RY12, P2RY6, P3H2, P4HA1, PABPC4, PACS1, PACSIN1, PACSIN2, PACSIN3, PADI2, PAEP, PAK4, PALMD, PANK4, PANX1, PAPSS1, PAPSS2, PAQR6, PAQR8, PARD6B, PARM1, PARP16, PARVA, PARVB, PARVG, PATJ, PBLD, PC, PCBP4, PCDH1, PCGF5, PCMT1, PCMTD1, PDCD7, PDE11A, PDE1A, PDE4B, PDE6A, PDE7B, PDE8A, PDIA5, PDLIM4, PDLIM5, PDP1, PDXK, PEA15, PEDS1, PELI1, PERP, PEX14, PEX2, PGA5, PGM1, PHC3, PI4KA, PIAS1, PIGR, PIK3R1, PIK3R3, PIP4K2A, PIP5K1C, PITPNB, PITPNM2, PKIA, PKIG, PKP1, PKP4, PLA2G12A, PLA2G3, PLA2G4A, PLAT, PLCB2, PLCB4, PLCD1, PLCE1, PLCL1, PLCL2, PLD1, PLD5, PLEKHA2, PLEKHA6, PLEKHM2, PLEKHM3, PLEKHO2, PLIN3, PLLP, PLOD1, PLPP2, PLPP3, PLPPR1, PLXDC2, PNPLA1, POR, PPAT, PPFIA1, PPFIBP1, PPHLN1, PPM1H, PPM1L, PPP1R12A, PPP1R13L, PPP1R14C, PPP1R14D, PPP1R18, PPP1R37, PPP1R3B, PPP2R5C, PPP3CA, PPP3R1, PPP5C, PPP6C, PPP6R3, PPTC7, PRCC, PREP, PRICKLE1, PRKAB1, PRKCA, PRKCE, PRKCH, PRKCQ, PRKD3, PRKG1, PRKN, PRODH, PROKR1, PRPF6, PRR15L, PRRG2, PRSS8, PRUNE1, PSAP, PSEN2, PSMA5, PSMD12, PSMD14, PSTPIP1, PSTPIP2, PTEN, PTGER2, PTGER3, PTGR2, PTK2, PTK2B, PTK7, PTPN1, PTPN13, PTPN14, PTPRF, PTPRG, PTPRK, PTPRU, PTTG1IP, PUDP, PXK, PXMP4, PYGB, QKI, R3HDM2, RAB11FIP2, RAB12, RAB13, RAB15, RAB1A, RAB25, RAB27A, RAB27B, RAB2A, RAB31, RAB33B, RAB37, RAB3GAP2, RAB3IL1, RAB7B, RABGAP1L, RABIF, RAC2, RADIL, RALGDS, RALGPS2, RALY, RALYL, RAMP1, RAMP3, RAP1A, RAP1B, RAP1GAP, RAPGEF1, RAPGEF2, RAPGEF4, RAPGEFL1, RARRES1, RASA1, RASA3, RASEF, RASGEF1B, RASGEF1C, RASSF3, RASSF4, RASSF5, RBFOX1, RBFOX2, RBFOX3, RBKS, RBM20, RBM47, RBMS1, RBPJ, RBPMS, RCAN2, RCN1, RCSD1, RDH5, REEP3, REEP6, RELL1, RER1, RET, RETREG1, REXO1, RFTN2, RFX2, RFX7, RGL1, RHBDD2, RHBDF1, RHBDL2, RHEB, RHOC, RHOD, RHOH, RHOJ, RHPN2, RILPL2, RIN2, RINL, RIOX2, RIPK4, RMDN2, RMND5A, RNASEH2A, RNASEH2B, RNF11, RNF121, RNF122, RNF130, RNF135, RNF157, RNF170, RNF182, RNF185, RNF4, RNF41, RNF43, RNPEP, ROBO1, ROCK2, ROR2, RORA, RPE, RPH3AL, RPS6KA1, RPS6KA2, RPS6KA5, RRAGC, RRAGD, RRAS2, RRP15, RTN3, RUFY3, RUNX1, RUSC2, S100A13, S100A16, S100A2, S100B, S1PR3, SACK1D, SAMD10, SAMD12, SAMSN1, SASH3, SATB1, SBNO2, SC5D, SCARB2, SCD5, SCGB2A2, SCLY, SCN2B, SCNN1A, SCNN1B, SDC1, SDC2, SDHA, SDR16C5, SEC11C, SEC14L5, SEC31A, SELENBP1, SELENOF, SELENOT, SELPLG, SEMA4D, SEMA6D, SEPTIN10, SEPTIN11, SEPTIN3, SERPINB5, SERPINE2, SERPINF2, SERPINI1, SESN2, SESTD1, SETDB2, SFXN1, SFXN5, SGF29, SGK3, SGPL1, SGPP1, SH2B3, SH2D1B, SH3BGRL2, SH3GL1, SH3GL2, SH3GLB2, SH3KBP1, SH3RF2, SH3YL1, SHB, SIAH2, SIAH3, SIGLEC15, SIK2, SIL1, SIRAL1, SIX5, SLA, SLA2, SLAMF1, SLAMF8, SLC12A2, SLC12A6, SLC13A2, SLC13A3, SLC13A4, SLC15A2, SLC16A10, SLC16A3, SLC17A5, SLC19A2, SLC1A1, SLC22A23, SLC22A31, SLC22A4, SLC22A5, SLC24A2, SLC25A17, SLC25A20, SLC25A21, SLC25A28, SLC25A37, SLC25A40, SLC25A47, SLC28A1, SLC2A1, SLC30A5, SLC31A1, SLC35C1, SLC35G2, SLC37A3, SLC38A3, SLC39A11, SLC39A14, SLC3A2, SLC41A1, SLC48A1, SLC4A1, SLC4A7, SLC5A9, SLC6A17, SLC7A14, SLC7A5, SLC7A9, SLC8A3, SLC9A1, SLCO2A1, SLCO2B1, SLCO3A1, SLCO4A1, SLIT3, SMAD3, SMAP2, SMARCA2, SMIM12, SMIM3, SMOC2, SMOX, SNAP25, SNAP29, SND1, SNX1, SNX10, SNX18, SNX20, SNX24, SNX30, SNX33, SNX9, SOCS7, SORCS3, SORL1, SP2, SPAST, SPATA6L, SPATS2L, SPC24, SPESP1, SPI1, SPIN1, SPINT2, SPN, SPNS2, SPOP, SPRED1, SPRYD7, SPSB4, SPTLC2, SQOR, SRD5A1, SREBF1, SREBF2, SRGAP1, SRGAP2, SRGAP3, SRGN, SS18L1, SSBP2, SSPN, ST14, ST3GAL1, ST3GAL5, ST3GAL6, ST8SIA1, ST8SIA2, STAB1, STAMBPL1, STARD13, STARD3, STARD5, STARD7, STAT5B, STEAP3, STIM1, STIMATE, STK10, STK24, STK33, STK39, STK40, STMN2, STMN4, STOML3, STRN, STS, STT3B, STUM, STX11, STX12, STX18, STX1A, STX6, STX8, STXBP3, STXBP6, STYXL1, SULF2, SULT1C4, SUPT20H, SURF4, SV2B, SYBU, SYK, SYNE2, SYNE3, SYNGR2, SYNJ1, SYNJ2BP, SYNPO, SYT13, SYTL2, SZRD1, TARS1, TAX1BP3, TBC1D1, TBC1D10A, TBC1D14, TBC1D22A, TBC1D22B, TBC1D24, TBC1D5, TBC1D8, TBC1D9B, TBCA, TBCE, TBL1XR1, TBXAS1, TCF20, TCIRG1, TECPR2, TEK, TENT5B, TES, TEX2, TFEB, TGFB2, TGFBR2, TGFBRAP1, TGIF1, TGS1, THBS2, THEM6, THRAP3, TICAM2, TIGAR, TIMP2, TIMP3, TIPE2, TIRAP, TJP3, TM2D3, TM6SF1, TM9SF4, TMCC1, TMCC2, TMCC3, TMED10, TMEM120B, TMEM139, TMEM140, TMEM150C, TMEM156, TMEM164, TMEM167A, TMEM184B, TMEM201, TMEM229B, TMEM265, TMEM43, TMEM45A, TMEM45B, TMEM53, TMEM68, TMEM97, TMOD3, TMTC1, TNFRSF19, TNFRSF1A, TNFRSF21, TNFSF15, TNFSF8, TNIP1, TNIP2, TNRC6B, TNS1, TOB2, TOLLIP, TOM1, TOM1L2, TOX2, TPD52L1, TPM4, TPRG1, TPST1, TPST2, TRAF3IP2, TRAF3IP3, TRAF4, TRAK1, TRAM2, TRAPPC6A, TRIB1, TRIM2, TRIM29, TRIM36, TRIM62, TRIOBP, TRMT10A, TRMT11, TRPC6, TRPV2, TRPV6, TSC22D2, TSLIG1, TSPAN14, TSPAN15, TSPAN18, TSPAN2, TSPAN4, TSPAN5, TSPEAR, TST, TSTD3P, TTC13, TTC17, TTC23, TTC32, TUBB1, TUBD1, TUFT1, TULP3, TWIST2, U2AF1, UBAP2, UBASH3B, UBE2G1, UBE2H, UBE2J1, UBE2R2, UBE2W, UBE3C, UBE4B, UBN1, UBQLN1, UBR2, UBR5, UBTD1, UCK2, UFD1, UGT1A6, UNC13D, UNC5B, UPK1B, UPP1, UQCC2, UROS, USP10, USP13, USP18, USP20, USP22, USP28, USP44, USP46, USP47, UST, UTP18, UTRN, UXS1, VAMP5, VAPA, VAPB, VASN, VASP, VAV1, VCAN, VDR, VGLL4, VILL, VIPR1, VPS36, VPS37C, VRK1, VSTM1, VSTM5, VTA1, WARS1, WASF2, WDFY2, WDR20, WDR37, WDR5, WDR59, WDR6, WDR7, WDR83OS, WDR89, WIPF1, WIPI1, WLS, WTIP, WWP2, WWTR1, XKR6, XKR7, XPC, XPNPEP3, XPO4, XPO7, XXYLT1, YEATS2, YKT6, YME1L1, YWHAB, ZBTB43, ZBTB7A, ZBTB7B, ZBTB8A, ZC3H11A, ZC3H4, ZC3H7A, ZC3H7B, ZC3HAV1L, ZDHHC13, ZDHHC14, ZDHHC20, ZDHHC21, ZDHHC3, ZEB1, ZFAND3, ZFYVE1, ZHX2, ZMAT4, ZMYND8, ZNF385A, ZNF385B, ZNF395, ZNF398, ZNF609, ZNF691, ZNF70, ZNF704, ZNF750, ZNHIT1, ZNRF1, ZRANB1, ZZZ3
Column: 40104_2024_996_MOESM2_ESM.xlsx-TableS2A_dMHB-Unnamed_19

Paper: PMC10938844 (part 1 of 2)
